Source: Rummagene, which extracts columns of genes from supplementary tables. Genes are given as human symbols even where the study used another organism, and not in the table's order.

Genes (20): CALB1 CC2D2A CEP290 CRX DDIT3 FGFR1 GFAP HSPA5 NTRK2 NTRK3 OPN1LW OPN1MW PVALB RAB11B RAB8A RCVRN RHO RLBP1 RPGRIP1L WHRN
Column: mv-v22-319.nxml--Gene
Caption: formation, visual pathway, neuronal maintenance, and cellular stress response; the genes are listed in **Table 1**  RNA expression changes of retinal genes in 16 week old XLPRA1 retinasRHOOPN1LWOPN1MWRLBP1RPGRORF15RAB8ARPGRIP1LCEP290CC2D2ADFNB31RAB11BCRXRCVRNPVALBCALB1FGFR1NTRK2NTRK3GFAPHSPA5DDIT3HSPA4HSP90B1HIF1A

Paper: PMC4830396
